Paper: PMC5839922
Source: Rummagene, which extracts columns of genes from supplementary tables. Genes are given as human symbols even where the study used another organism, and not in the table's order.

Column: NIHMS895544-supplement-4.xlsx-Sheet1-Unnamed_1
Caption: three groupings most significantly impacted by forced expression of NME1 in WM793 melanoma cells (**Supplementary Table 3**)
Genes (54): ANXA1 OR9K2 IL20RB HBB B4GALT1 LGR6 LCN2 MPZ OR51I2 OR51F2 CHRM2 SPON2 NGFR PROKR2 HLA-B RNF128 BMP7 TAS2R50 CXCL11 BGN PDCD1LG2 OR2T5 ID2 CCR2 MYL12B ERBB4 GDA OR1J2 GPR31 HDAC11 OR8K3 TAS2R42 OR10X1 EIF3E PROKR1 LRP1B CLEC2B TRHR TAS2R20 CACNG2 MRAP2 OR51A7 GABRG1 OR1N2 KLF9 LGALS3BP TMEM71 OR6C3 CCL8 PTGER4 OR3A2 MMP3 TXN DCN

Column: NIHMS895544-supplement-2.xlsx-Sheet1-Supplementary_Table_1_Targets_and_probe_sequences_used_for_Nanostring_analysis_housekeeping_controls_are_highlighted
Caption: normalization. A complete list of gene targets and probe sequences can be found in **Supplementary Table 1**
Genes (19): IL20RB MMP3 CTAGE4 TRIML2 ALDOC NETO2 TAS2R50 MACF1 TUBA1B EREG XAGE1A ZP4 PRDM2 VCX3B NEK6 NRSN2 GAPDH CXCL11 NME1
